Paper: PMC6010465
Gene lists read by software from the paper's tables and supplementary files (Rummagene). Names were converted to human gene symbols, whatever the organism studied; row order is not kept.

Column: 41525_2018_55_MOESM2_ESM.xls-Sup_File_1-DFFB
Caption: germline variants from the analysis. WES did not reveal any actionable mutations (Supplemental file **1**)  Supplemental File 1
Genes (267): MADCAM1 ZNF469 MUC4 PCLO ESRRA ATXN7L1 ATXN2L CHST2 DIP2A MUC21 EXTL2 TCHH HNRNPK HLA-B KLRC2 LRRC73 MECP2 CACNA1B ADCY4 FOXF1 SLC35G4 HSPBP1 HAVCR1 BAD SPEN KDM7A ZNF772 SOX9 ZSWIM9 AP1B1 ZNF703 PKN1 WASHC1 NPIPB3 MSTO1 HLA-DQA1 CPEB2 ACAN PSMG4 ERICH1 HLA-C RBM33 SRA1 OR2T29 ZBTB4 TNIP3 BRD4 NFATC1 TNS4 PRDM9 RAP1GAP TNRC6A RYBP SEC16A DNAH1 TTBK1 MUC5B KRTAP12-2 MYRF ADCY1 GRAMD1A IQCH CADM4 PRAMEF1 MAST4 ATG2A PADI3 PABPC3 NOS3 OR5M9 CISD2 ROR2 LRP5 TSC22D2 GPAT2 ANKRD36 MUC22 KRTAP4-11 ZNF875 CTAGE4 ASB6 TPRX1 FAM193A ARHGEF40 PRR36 PCDH7 DMGDH USP34 AHNAK MUC6 MAP1LC3A SBSN FAM47C IGFN1 FAM120B WDR89 MRPL9 KCNA1 NPC2 SRF CDK13 KMT5C ZNF721 POTED MYO1G CA5B CASKIN1 PHF8 RHOV PAX1 SREBF1 DISC1 WIPF3 AQP7 DND1 TGOLN2 SELPLG SIPA1L2 PPL GPR78 DLGAP3 ALOXE3 UMODL1 QRICH2 ZAN HLA-DRB5 KRT6B GOLGA6D HDAC6 MUCL3 BAP1 PRR21 FZD8 F13A1 MMP25 WIZ INTS5 PRB2 MUC12 PRMT2IP CDH24 PRB1 MUSK GAD2 TAS2R46 PACS2 HS6ST1 MUC16 TAS2R43 PAK1 PHRF1 LVRN SHISA8 SH3BP1 ZNF717 SLC29A4 FCN3 SPATA31H1 PCP2 RPTN FHOD1 LTBP3 RET TBX20 IGDCC3 RAX KDM5C USP35 MAP7 NACAD CHD3 RRN3 IQSEC3 HDHD5 ADGRL1 UBE3B PDE4DIP MYH6 CDT1 ITPRID1 HRNR FAM43A USF3 STAT6 FRG1 KAT6B KANK3 CNTN1 ARHGAP45 DAGLB CCER1 MUC2 NBPF11 SH3RF3 FRG2B C20orf203 MUC3A MICALL2 TCF25 RXYLT1 AGO2 GBA3 OR11H1 ZNF672 KMT2C KMT2B APOBR RP1L1 SPDYE1 XYLT2 EPOR EIF4G1 LRFN4 OLFM2 FTMT FNDC1 FBF1 KTN1 DOCK9 PRSS22 ZNF19 MYH7 NALF1 TRIOBP RARS2 EP400 CDHR5 NUFIP1 GAS2L1 NBPF8 GOLGA6L6 PLD3 MGARP TAS1R1 ELANE CDC42BPG DUSP4 LYZL2 CACNA1H LCP2 USH1C ETFDH PRSS12 LFNG ANTXR2 MTUS2 BEND7 PFAS MUC19 GREB1L APBB1IP NUTM2F HCFC1 IVL RSPH3 ZFP36L1 ZNF343 ZFP36 TNRC6B ANKRD35 CGB7 PTPRN MYO9B PSG9 OBSL1 HCN4 MAGEL2

Column: 41525_2018_55_MOESM2_ESM.xls-Sup_File_1-ENSG00000169598
Caption: germline variants from the analysis. WES did not reveal any actionable mutations (Supplemental file **1**)  Supplemental File 1
Genes (262): USH1C ZNF469 DAGLB PKN1 SH3RF3 USP34 HLA-C INTS5 DOCK9 HAVCR1 MYO9B APBB1IP MYO1G HNRNPK HLA-DRB5 PABPC3 PSMG4 EPOR PRSS12 MICALL2 MYH7 ANKRD36 MAST4 CCER1 ROR2 BAD LRFN4 MTUS2 SREBF1 NUFIP1 CHST2 UBE3B TTBK1 GREB1L FTMT NALF1 OR11H1 GAS2L1 FAM43A PRAMEF1 MAGEL2 RAP1GAP ATXN7L1 WIPF3 WDR89 PHRF1 MADCAM1 OR5M9 ASB6 RRN3 HCN4 EIF4G1 SLC29A4 RPTN ESRRA ZBTB4 IVL MAP1LC3A MRPL9 TNS4 MUC12 CDC42BPG FHOD1 MUC19 RP1L1 ATG2A ARHGAP45 FNDC1 PCDH7 RYBP PHF8 HDAC6 CPEB2 GAD2 KMT2B TAS2R43 RHOV FBF1 KDM7A PLD3 FZD8 PCLO ELANE MUCL3 FRG1 MYRF ACAN SPEN CADM4 CDT1 PFAS MUSK MYH6 GBA3 TSC22D2 RARS2 DIP2A GOLGA6D PRB2 IQSEC3 ADCY4 AP1B1 TAS1R1 RXYLT1 C20orf203 TNRC6B RSPH3 AHNAK MUC2 SPDYE1 PTPRN F13A1 KCNA1 KTN1 GPR78 CNTN1 ARHGEF40 GPAT2 ZNF717 APOBR KRTAP12-2 KMT5C KRTAP4-11 ZAN KAT6B PRDM9 EXTL2 PRMT2IP OR2T29 SHISA8 PPL USP35 PRB1 SLC35G4 RET ADGRL1 TRIOBP TPRX1 PAX1 MAP7 PACS2 HLA-B CDHR5 ERICH1 ZFP36 MUC5B KANK3 PCP2 CRYBG1 WIZ MECP2 ADCY1 MMP25 FCN3 DUSP4 SIPA1L2 IGFN1 MSTO1 CASKIN1 BEND7 SOX9 ALOXE3 OBSL1 DISC1 NUTM2F UMODL1 FAM120B LYZL2 ZNF772 QRICH2 SBSN MGARP FRG2B CACNA1H HLA-DQA1 AQP7 HS6ST1 RBM33 FAM193A LFNG LVRN PAK1 ZNF672 NFATC1 EP400 LTBP3 OR8U1 CDK13 PADI3 ANTXR2 USF3 TCF25 ZNF703 DLGAP3 CGB7 LRRC73 TAS2R46 HSPBP1 CDH24 HNRNPCL1 MUC22 ITPRID1 DMGDH IGDCC3 ZSWIM9 CA5B NOS3 ZNF343 MUC4 STAT6 PRR36 HCFC1 SRF ZNF721 ATXN2L ANKRD35 HDHD5 AGO2 BAP1 MUC6 SEC16A XYLT2 PDE4DIP LCP2 DNAH1 HRNR PSG9 CACNA1B TNIP3 OLFM2 SH3BP1 IQCH TGOLN2 SPATA31H1 CHD3 ZNF19 TBX20 ZFP36L1 KMT2C KDM5C BRD4 TNRC6A LRP5 FAM47C PRSS22 RAX POTED NPC2 KRT6B SELPLG CISD2 ETFDH MUC16 SRA1 ZNF875 GRAMD1A RASA4 DND1 FOXF1 NACAD TCHH MUC21

Column: 41525_2018_55_MOESM2_ESM.xls-Sup_File_1-DFFB_1
Caption: germline variants from the analysis. WES did not reveal any actionable mutations (Supplemental file **1**)  Supplemental File 1
Genes (263): ADCY1 FAM43A DIP2A INTS5 SLC29A4 LTBP3 ZNF721 IQSEC3 PKN1 ATG2A GREB1L FHOD1 USF3 PCLO LFNG PHF8 ANKRD35 ZFP36L1 HCN4 FRG1 MYO9B PRSS22 POTED ARHGEF40 ESRRA TAS2R43 FZD8 SBSN ZAN MUC6 PDE4DIP ANKRD36 SHISA8 SPDYE1 KRT6B EIF4G1 CCER1 DLGAP3 MRPL9 MGARP ALOXE3 MUC21 CHST2 FNDC1 GPAT2 PAK1 CDT1 FAM193A NPC2 PRMT2IP ZBTB4 CDK13 DMGDH IVL NBPF8 RHOV ANTXR2 LRP5 ZNF469 ZFP36 HAVCR1 BRD4 MYH6 BAP1 PLD3 PACS2 HDAC6 WIPF3 STAT6 TPRX1 USP35 DUSP4 QRICH2 MICALL2 PAX1 HLA-DQA1 TNIP3 ARHGAP45 LRRC73 MUC2 SREBF1 PFAS GOLGA6L6 MAGEL2 AHNAK HRNR ZSWIM9 TSC22D2 KRTAP4-11 UMODL1 TTBK1 HSPBP1 MUSK PSG9 MTUS2 WIZ RAP1GAP MYO1G PPL ELANE NFATC1 PSMG4 LVRN MECP2 ATXN2L KMT5C PRDM9 ZNF772 FBF1 DND1 MADCAM1 FCN3 GOLGA6D CACNA1B KCNA1 TCHH MAP7 CPEB2 MYH7 ATXN7L1 KDM7A TNS4 KMT2B MSTO1 SPATA31H1 RPTN USP34 ERICH1 TNRC6B GBA3 MUC4 SEC16A RASA4 PHRF1 MUC12 NUFIP1 RET BAD HLA-DRB5 TCF25 GAS2L1 CHD3 CDC42BPG AGO2 KTN1 PRSS12 SELPLG ACAN IGDCC3 OR8U8 OR2T29 KAT6B HDHD5 USH1C NACAD SH3RF3 MMP25 ZNF672 GPR78 RXYLT1 ITPRID1 DAGLB DOCK9 GRAMD1A ZNF717 OR11H1 FOXF1 MAST4 TRIOBP CACNA1H PRR21 FAM120B MUC22 CASKIN1 CISD2 NBPF11 F13A1 TAS2R46 HLA-B NOS3 KANK3 PRAMEF1 C20orf203 AQP7 MUC16 PRB2 KRTAP12-2 LRFN4 MUC3B RYBP TGOLN2 UBE3B PCDH7 PABPC3 RAX ADCY4 TNRC6A ROR2 CNTN1 FAM47C CA5B APBB1IP AP1B1 ZNF343 ETFDH PTPRN MYRF SRA1 BEND7 PADI3 RSPH3 MUC5B APOBR KDM5C NALF1 EXTL2 FTMT ADGRL1 RP1L1 OLFM2 CGB7 SIPA1L2 OBSL1 EPOR WASHC1 IGFN1 MAP1LC3A PRB1 LCP2 WDR89 IQCH ZNF875 SRF HCFC1 DNAH1 CDHR5 ZNF19 RBM33 SH3BP1 CADM4 CTAGE4 HNRNPK OR5M9 NPIPB3 MUCL3 NUTM2F ASB6 FRG2B RARS2 CDH24 LYZL2 XYLT2 KMT2C RRN3 TAS1R1 ZNF703 TBX20 SPEN SOX9 PCP2 EP400 GAD2 HS6ST1
